Paper: PMC8252845 (part 24 of 57)
Gene lists read by software from the paper's tables and supplementary files (Rummagene). Names were converted to human gene symbols, whatever the organism studied; row order is not kept.

Column: mmc5.xlsx-TotalGO-Unnamed_140
Caption: Multimedia component 5
Genes (410): ARID3A, CCND3, HOXC13, GPS1, RFX6, PTPRO, FGFR3, TGM2, HSPA1B, SOX7, SMAD3, PTK2, PSAP, ITGB3, MECOM, EED, LLGL1, GPC3, TSG101, PRKCB, FZD7, TLR4, SOX6, WWP1, CPEB1, HNRNPA1, SNCA, CCNG1, SLC33A1, ITGA5, NTF3, HPSE, S100A8, GRSF1, CYP19A1, VEGFA, SOCS2, NOTCH1, SMC1A, SNAI2, STIM1, FGG, PRP4K, SFRP2, STX16, KLF11, TTF1, EPHA2, SREBF1, STK11, S100B, PRKD1, BMP6, CDK4, RAC1, GLUL, FBXW7, MSH3, ATR, CDC27, REL, AKT1, PKIA, NOX4, SETDB1, FGF7, FGFR1, CAMK2D, CASP8AP2, TGFBI, NTN4, SMAD4, BCL2, RAB13, BAX, PLAG1, BCL2L11, PTPRF, TP53, SMAD2, MTOR, STK4, SOX4, PRDX3, CBL, MT1M, PPARGC1A, AURKB, NKX3-1, HNRNPD, TCF21, CD44, TGFBR1, CHUK, PIK3R1, ILF2, MDM2, MPL, ITGB1, SCARB1, FBXO31, ERBIN, GATA6, GLI3, PROX1, BTK, FGA, WNT10A, HRAS, CCR6, DKK1, ANXA2, FEN1, BTG1, MAP3K10, KAT2B, MAPK3, MYH2, AKT3, ESR1, WNT4, HOXA10, BMPR2, HOXB5, EGLN3, PIK3CA, CBLB, SPAG9, PDGFA, MAP3K8, GOLT1A, PIK3CG, EPAS1, CSF1R, ADCY9, CYLD, NFIA, CCNB1, USP13, KLK10, HDAC1, KDR, NKIRAS2, GSK3B, BECN1, ULBP2, PKNOX1, PPARG, SPRY2, NOB1, CEMIP, CDX2, IGF1, IFITM5, TBK1, HSPA8, LZTS1, JAK2, MYD88, RET, KLF15, CCL5, IFIT2, FGF2, CREG1, CDK6, GRB10, TAP1, KDM3A, KIF23, EIF3J, NFIB, MARCKS, PDGFRA, MYLK, TRIM71, ADAMTS9, DRD1, MYCN, MED13, SEMA4D, ERCC8, HSPA4, CENPF, FLI1, BMPR1A, TGIF1, HDAC6, KRAS, CTNNB1, NR2E1, EZH2, DDIT4, SLC2A1, MET, TACSTD2, CCNA1, WEE1, FRZB, FOXO1, NOTCH3, CCNE1, CAB39, PMEPA1, RASSF2, DICER1, MBD2, SUZ12, ARID2, PRKAR1A, TNFRSF10B, HMGB2, MITF, RAPGEF2, PAK2, S100A9, THBS1, CEP83, JUN, EXOSC2, LEF1, HERC4, KIT, TIAM1, TOB2, PIK3CB, XRCC5, DLL4, CADM1, AXL, SRC, FZD5, MAPK8, LRP6, TIMP2, PER1, TJP1, SRGAP2, RHOA, MEOX2, CPT1A, EGFR, LRP1, EIF2S1, TFF1, SGPL1, FGB, CCR1, KIDINS220, HDAC2, RUNX3, ABL2, ZAP70, TOPORS, GRIA2, MAF, SLC22A3, PRKDC, POSTN, ATG4B, TNF, ABCA1, TAB2, MAGI2, TREM2, MALT1, TAF10, FKBP1B, DDAH1, ID1, CCNF, MEF2C, FADD, ABL1, SLC11A2, FGFR2, LPL, JAK3, RORC, SSRP1, DNMT1, HSPG2, FGF8, MMP16, KLF4, NCKAP1, CDK1, TBCA, CXCL12, PIK3C2A, TGFB2, SDC1, VAC14, WNT1, ICAM1, ITCH, NLN, BRCA1, ACVR1, CRTC1, SNAI1, ENG, CDK3, CCNA2, ERBB3, CNR1, ANLN, BTG2, EIF4G1, RAB1A, NOS3, BMI1, NOD2, SDCBP2, DVL1, PITX1, PRMT5, TRIM11, SIRT6, MORC3, EP300, NKD1, AIFM3, HOXB7, ERBB2, BCL10, PAX6, AHR, DNM1L, ABCC1, FOXF2, KRCC1, IL6, MAD2L1, GALNT7, MSC, NPAT, COL1A2, CREB1, CEMIP2, EHD2, BMP2, SIAH1, KDM6B, NTRK3, AXIN2, BSG, EFEMP2, SLIT3, PURA, UBE2N, DAXX, PTEN, TP53BP2, GRB2, ERN1, WNT7A, TFRC, RNASEL, MCM2, PKD1, MASTL, MAP4K4, SLC2A4, BCL6, ARL2, PLAU, FCGR2B, MYADM, CXCR4, RARB, ALOX5, SMAD7, FXN, RELA, MYB, SPHK1, MEN1, HOXA1, JARID2, MBNL2, POU4F2, TNFAIP3, ADAM9, CUL2, RAB11FIP2, CLTC, CCNL1, PRKCD, BMP7, INSIG1, APP, FOSL1, CD40, NR1H3, DYRK2, TP63, TRAF6, INPP5F, ATG5, RAB18, TP53INP1, PRDX6, MAPK7, WNT3A, ATM, LAMP1, GPC5, TBXT, AR

Column: mmc5.xlsx-TotalGO-Unnamed_141
Caption: Multimedia component 5
Genes (417): PRKCD, TNFRSF10B, HMGB2, STIM1, MYO1D, RAPGEF2, SNCA, MTTP, AGO1, CCNL1, MAPK7, JAK2, GREM1, PPP1CC, BNIP2, ARID3A, STAT5B, BCL2, HOXA7, ASF1B, HSPA8, PITX1, TRAF3, VAV3, ATAD2, DNAJC27, GSTP1, RTN4, LLGL1, SMC1A, SAMHD1, MCM2, MET, RICTOR, APC, LRP1, NR1H3, ICAM1, TNFAIP3, MAP2K3, DOCK3, PBX1, PIK3R1, RAB24, FGF11, CCND3, SEMA4D, PIK3CB, ROCK1, CTNNB1, AKT1, HSPG2, GRB2, CD274, HNRNPK, TP53BP2, SPRY1, GLI3, EFNA3, E2F3, FUT8, PBX2, TRAF2, ABCA1, FBXW7, TRAF4, NMI, CD93, AURKB, IL13RA1, CASR, HDAC2, OLR1, PIK3C2A, KCNH1, TIMP3, FSCN1, CTCF, BAX, SRF, HNRNPU, CXCL12, FGFR2, HOXD8, ADAM10, PA2G4, IL12RB2, DYRK2, HOXB7, NR1H4, MTAP, PDCD10, MAGEA3, ERBB2, KIT, HMGB1, SMAD2, COPS6, CCR6, POU4F2, JUN, FBN1, ZBTB4, ARHGEF2, CSNK1A1, CNR1, RAD51, PCBP1, NR1I2, HAS2, HDAC8, CYLD, RDX, NCOR1, HK2, CAV1, NR4A2, SAP30L, ABL1, LHCGR, SLC6A4, RELA, ADCY6, HOXA9, INHBB, WNT4, KDM2A, BTG1, IL10, MECP2, SOCS2, EGFR, PAX6, IL1B, VEGFA, KDM4A, NCOA3, ROS1, DUSP10, MYC, SDHD, TGIF1, RARB, GCFC2, PTGS2, DNMT3B, LIMK1, ERBB4, PRDX6, ABCC2, OTUB1, MEF2C, ATG7, PTK2, S100A9, NPNT, FGFRL1, FOXN3, STAT1, WNT3A, ITGB1, TLR3, MTOR, KLF15, REST, MDM4, TIAM1, MDM2, SNX6, IFI27, RET, SRC, CEMIP, ITGA6, QKI, LIN7C, CDK2, UPF2, TIMP2, PPARGC1A, PRKAR1A, ATG5, NPTX1, JARID2, RAD21, MAP2K1, WNT10A, AGTR1, CSF1, SOX6, APP, IL11, LIN28A, KLF13, SSX2IP, DUSP1, ITGB3, FOXP1, GATA3, TCF7, PDCD4, DAPK2, TERF1, NPC1, PAX8, HMGA2, SKP2, GPNMB, CBX4, BCL6, FGF2, MACC1, MICA, PRKAA1, BNIP3, KRAS, RAB27A, DAXX, PODXL, MAP4K3, IRF9, ATXN1, KCNH2, LEF1, PLK1, NOX4, VAMP2, FZD7, IFNB1, TRIM11, S100A8, HPGD, DNMT3A, MSH3, STC2, FAF1, MAP3K8, GDF5, KRT5, RB1, RERE, PDGFA, EXOSC2, IKBKB, EPAS1, ACLY, ACVR1, SFPQ, TNF, ANXA2, ETS2, KLB, ATR, ENG, TGFBR1, ITGA5, CXCR2, SYK, SMAD4, CDKN2B, TGM2, AKT2, RAB23, IGF1, BSG, NODAL, ZAP70, TRAF6, PAK4, SERPINH1, HNF4G, GSK3B, YAP1, PER1, STAT6, EGF, CASP8, NOS3, CDKN2A, NKX3-1, PIK3C2B, RAB15, NPAT, ID1, GJA1, RAB1B, PROX1, PTEN, MBD2, HIF3A, NDST1, NRP2, LRRFIP1, CAMK2D, TREM2, YBX1, INPP5D, DAB2, RPS6KA4, PTPN14, CERS2, GATA6, DNAJA4, CDH2, SPRED2, PTCH1, SMAD7, RHOA, RORA, KDM6B, DRD1, JAG1, LAMC2, BCL2L11, HRAS, MEF2D, TAF5L, MEOX2, SERPINB5, TRIM24, FZD3, OXTR, CXCL8, SPRY2, KLK10, ATF6, CCL20, SOX4, ELF5, NCOR2, STK11, TJP1, EZH2, SNAI3, PRKD1, VIM, ATM, PLXNC1, CDC42, CSF1R, SEL1L, MYLIP, TP63, HIF1AN, MTA2, LGALS9, HDAC6, NF1, CCR1, PIK3CA, EIF2S1, AXL, KAT2B, ATF4, DOCK5, TRIM8, FGF8, FGG, CDK1, TRIM71, CPEB3, S100B, WNT1, HDAC4, RASGRP1, ILK, SATB2, IRF4, MMP9, DNMT1, CEBPB, SNCG, WNK1, TBXA2R, CLTC, BID, ILF3, RAC1, PTPN11, DHFR, CRKL, ADAM9, ANGPTL4, RAP1B, ADAMTS6, PRKG1, CLU, CARM1, FLOT1, ESR1, KLF4, MITF, WNT7A, SOCS3, BMAL1, IL6R, WT1, PDGFRA, POU5F1, EP300, VHL, HIF1A, MMP16, TRPS1, CCNB1, FGFR1, EED, KIF1B, CD68, CDKN1A, GADD45A, FOXC1, SDCBP2, PAM, SOD3, ANXA1, CCL7

Column: mmc5.xlsx-TotalGO-Unnamed_142
Caption: Multimedia component 5
Genes (412): NODAL, APP, BMP2, SLC1A2, MUC1, VAC14, NUMB, MRGPRF, RAP2A, VIM, IL10, TNFAIP3, KLF15, PIM1, BMP7, KAT2B, HNF4G, LEF1, FAS, WNT1, ACVR1B, ZBTB4, LDLR, THRB, TERF1, TNFSF12, SLITRK1, NTF3, ATF4, HSF2, GIT1, P4HB, GSTP1, TNFRSF11A, TGFBR1, G6PC1, L1CAM, INPP5F, KLF4, RBAK, RXRA, TIAM1, APC, BECN1, VEGFA, TBC1D9, CASP3, COL4A2, FKBP1B, NF1, ITGA5, MCM3, TP63, DNMT3B, NR2E1, PER1, TF, TYMS, ERCC2, COL3A1, RAB14, PSAP, TRAF6, MAFB, CCN1, SMAD3, ADAR, CDK19, ACVR1, SAMHD1, DDR1, ADAM9, AGO4, BMAL1, PBX1, POLE3, IFNB1, YAP1, IGF2BP3, CSF1R, GLUL, ZNFX1, FANCA, MAGI2, GDNF, PPARA, FOXO4, TP53, ABCB9, NID1, ERGIC3, SNAI3, MTDH, MBD2, CDH5, RECK, VCAN, MEF2C, TCF7, MSLN, MRE11, HDAC2, CCDC88A, UBE2N, CDKN2B, WASF3, ACTR2, CDK4, KCNH2, WNT7A, MYCN, MAP3K5, MYC, IQGAP1, BCL6, SMAD4, EIF2S1, CARD11, RICTOR, CCNB1, BRCA1, ACVR1C, TRIM24, HSPG2, FLOT1, IFNAR1, MAPK8, RET, CDX2, STAT5B, BCL2L2, ATXN1, ARID2, NOB1, RASGRP1, TSPAN14, TCF7L1, BCL2L1, PLXNC1, AKT3, TLR2, CCR6, CPEB4, EGLN1, PDCD10, ADAMTS9, PTCH1, SMAD7, DMD, MYLK, MTA2, FOXO3, BTK, PTPN11, HDAC6, NLRC5, NOD2, NOTCH3, SOX2, CD276, EP300, PROX1, CLOCK, HIF3A, PPARG, IL18, TPM1, HMGCR, CCNT1, MAP2K1, CAV1, SNAP25, BCL11A, PRKCB, DHX40, MECOM, PLAUR, HECW2, FOXQ1, RUNX2, CHUK, HIF1AN, BCL2L10, PSMD9, PIK3CA, PAX6, RERE, MMP24, MMP14, CPT1A, RBBP8, TWIST1, HIF1A, MAPK7, E2F1, INSIG1, HMGA2, KDM5B, KLB, FGF7, PICALM, CAMK2G, STAT1, SRF, NEO1, ITGB1, NTRK2, CDC42, GJA1, KCNN4, PRKAA1, COPS8, TREM2, ERBB3, HSPA4, NBN, PTGER4, RIN2, PIK3R1, TLR4, ATM, ASF1B, IL12A, PIK3C2B, SATB1, PADI2, TGFA, NOX4, CDC14A, INHBB, ETV1, BMPR2, RAN, TNK2, EZH2, CXCR6, S100A9, DYRK2, CDK1, PRDX3, RARB, NR4A3, GSK3B, PKN2, TCF3, REST, HADHB, TAF5L, UHRF1, TDG, FZD7, IGFBP3, SYCP1, SP1, TNFRSF12A, ITPR1, CBL, CLU, ILK, CD274, SOCS4, IGF1, LAMC1, HMGB2, VEGFC, HMGB1, LGALS9, DEK, JUN, SRC, HSPA8, FURIN, RAB5A, BCL10, ARFIP1, ESR1, DUSP1, SNCA, CHEK1, CXCR4, SH2B1, FOXP3, ZAP70, MYADM, ATG9A, BACE1, ARPC5, RELA, PRMT5, STK11, MAP4K3, AURKB, PDGFA, SUZ12, SMAD2, HOXA10, HNRNPA3, CTBP1, MAP2K3, PATZ1, PDGFB, PPARGC1A, TLR3, PA2G4, GNAI1, TRADD, WNT4, PDGFRB, IL1B, FZD5, ACTG1, ERBB4, DGUOK, SDC4, CDK16, GPS1, BMP6, ZFPM2, NEFL, PITX1, KDR, EYA1, YY1, RABEP1, SLC7A5, SAP30L, POMC, KCNH1, TSPAN1, SEL1L, ATG4A, NPC1, EPAS1, TIMP3, STK40, IARS1, IGF1R, KDM2B, KLK6, ULK1, RDH10, PRKAR1A, CD44, APOE, PAX8, NR1I2, ETS1, FOS, ROBO1, SPP1, ARNT, CCNE2, RASA1, HDAC4, ANG, PSME3, YBX1, FGF2, ARHGAP19, WNK1, PRPS1, EDN1, SLC1A1, JAK2, FGFR2, SETDB1, FBXW7, CTNNB1, KLF2, ITCH, RNASEL, MGST2, MMP3, RYR3, ZNF254, GABARAPL1, SLC33A1, MCL1, EED, GRB10, ANK2, ELF4, SOD1, NMI, RUNX1, SHC1, EN2, MT-CO2, SYK, IKBKB, EMSY, NR4A2, PURA, DLL1, SGPL1, AKT1, VHL, COMMD1, PTK2B, PTPN2, CCL7, KLF11, STC2, KRAS, LAMTOR5, TAB2, PKIA, MITF, S100A8, ATAD2, IL34, IDH1

Column: mmc5.xlsx-TotalGO-Unnamed_143
Caption: Multimedia component 5
Genes (389): ZIC3, DUSP10, CLOCK, BMP6, TNIP2, FGF7, TP73, CDK2, RPS7, CYP19A1, CDC42, CEMIP2, IGF1, SOX2, PRKG1, GPR85, ZNRF3, PTCH1, TNFAIP3, BCL2L11, ISCU, NKD1, RTN4, HSPA1B, IL25, HRAS, PKNOX1, CARM1, PTGS2, MEN1, GATA6, HIPK3, CTBP1, PLXNB1, STAT6, LEF1, PTK2B, ICAM1, PIK3CD, GPNMB, CCND2, DMD, ECM1, ARFIP1, GRB2, NCOA1, CCNA2, S100B, METTL3, PAK1, POSTN, EPAS1, ROS1, PER1, BSG, CBL, TGM2, QKI, GREM1, ATAD2, GPC3, RHOB, GSTP1, EED, ATF3, PLK1, ERBB4, NDRG2, LEFTY2, BTG2, SNX6, RET, CSF1R, IL11, EPHA2, SMAD4, PIKFYVE, PITX1, HTR2C, CPEB4, MDM2, KMT5A, DVL1, DAPK2, DAXX, REL, FGG, IFIT2, MAOA, NET1, CDK4, FOXO3, VSNL1, CD40, ERBIN, UBR5, CEMIP, EGF, TRAF7, BUB1, KDR, RORC, CASP8, RHOC, POU5F1, PCGF2, MTOR, KAT2B, CIT, IL18, ABL2, GFRA3, FHIT, E2F1, SRC, KIDINS220, PKN2, DDAH1, ARL2, NR1H4, ZEB1, SPAG9, GRB10, BMPR1B, CDKN2B, NCAN, MMP3, MET, MEF2C, PIK3CG, DNMT3B, COL4A1, ILK, CAMK2D, CTCF, HIF1A, ATG7, CD24, ABCA1, RECK, FGFR2, TNF, RAB11FIP2, CCNL1, NF1, SMAD2, SP7, WNT7A, CCNT2, SET, TLR4, E2F3, CKAP5, MEF2D, DNMT3A, PTPN11, MEIS1, SMARCC1, RAB14, HMGCR, UBE2I, RAD50, CACNB3, BMAL1, MAP3K7, PALS1, IFT38, GDNF, PPARA, PIK3CA, PRKDC, YAP1, NODAL, SPRY1, RB1, CREB1, GADD45A, TSHZ3, RAP2A, SIRT7, ITGB3, MAPK3, RAB1A, NCAM1, DNM1L, ASF1B, SIRT6, VLDLR, ATG9A, NOTCH2, EIF3A, MAGI2, SLITRK1, H2AX, ZBTB4, MEF2A, NDST1, TGFBR1, AR, ABCB11, ERBB2, TBC1D14, WNT1, PROP1, ALOX5, IRF1, BMP2, ITGA5, SLC22A7, STK4, BASP1, GCFC2, NBN, ARID3A, PBX3, INPP5J, ADCY6, TAF9B, TRAF3, TNFSF12, CSF1, SAPCD2, RAB1B, FOXM1, PRDM1, AKT2, SRGAP2, TBC1D8B, FGA, USP13, EIF2S1, KIT, FMR1, FOXQ1, LATS2, MECOM, VHL, IRS2, DEFB1, GSK3B, PDCD10, LRRFIP1, PPP2R2A, IL12A, EDN1, CCN1, FOXA1, YBX1, CAB39, RASAL2, NOTCH1, RERE, DAPK3, CCNB1, MAP2K7, NR4A3, CASR, DYRK2, LGALS9, IL17A, TDG, PPP1CC, ANG, TET2, ARHGAP5, IL1B, CDK1, NASP, RABEP1, IGF1R, TICAM1, CHD4, SUFU, SNCA, CACNA1C, GALNT7, IQGAP1, GLI3, EGR2, NR2E1, HOXA1, RELA, S1PR1, ANK3, ROCK1, SPRED1, SRSF1, ARID2, S100A9, HSPA8, AGPAT2, RHEB, HOXD8, CBX4, FGFR1, NOS3, MMP7, TBXT, PDCD4, SYK, HNRNPK, IRF7, HMGB2, RDX, CCNE1, POU4F2, FOXO1, NOX4, TRAF4, FASN, SNAI1, KLF11, PEBP1, HDAC8, ITIH5, PCK1, STK11, RAC1, SLC2A1, ADAM9, ITGB1, RBBP4, TLR3, WNT3A, FASLG, FGF8, HMGB1, ULBP2, UCP2, SOD1, CD44, IGF2, CDK6, APC, ENG, FZD7, RAN, PDGFB, JAK1, SDC4, ADCY9, CCDC88A, FRZB, TP53BP2, PIAS3, TAP1, PRKAA1, BTG1, CLDN1, TRPS1, DGUOK, STC2, RHOA, SMAD3, PRKACB, PRKD1, RUNX3, JAZF1, SRF, RBL1, PIK3R1, NCAPG, CRKL, LPL, RAD23B, TERT, AGO1, JUNB, INSIG1, IRS1, FOXC1, JAK2, ATR, PAPPA, HNRNPU, XRCC2, MBD2, GLUL, BDNF, IL6, CUL5, IL12RB2, RDH10, BMP7, TOPORS, IRF9, STAT3, SOX7, PTPRD

Column: mmc5.xlsx-TotalGO-Unnamed_144
Caption: Multimedia component 5
Genes (409): CAB39, MYCN, HTR2C, CEBPB, VEGFA, FBXO11, COL1A2, UBA7, RAB27A, TGFBR2, MAP3K8, THBS1, PROP1, ULBP2, TNFSF10, TWF1, FEN1, SKP2, DACT3, TERF1, JARID2, SOD1, CREB1, COMMD1, TBK1, KLF4, PHC2, MYADM, NPAT, CRIM1, STMN1, GCM1, WT1, MUC1, SLC1A1, MAPK9, SPAG9, BAX, RASGRP1, MBNL2, PDLIM7, MDM2, REV1, PIK3CA, SERPINI1, FSTL1, BBC3, PDGFB, MECOM, HNF4G, RAB23, KAT2B, CCNB1, DYRK2, PRKD1, FOXO3, VLDLR, PAK1, PLK1, LAMTOR5, CPEB3, KIT, SOX6, WNT3A, TIAM1, TLR4, SMURF1, OTUB1, EED, TXNIP, TIMP2, TCF21, RNASEL, CIAPIN1, RNF123, WNT1, IRF4, FOXO1, VDAC1, G3BP2, DKK1, ESR2, UBQLN1, METTL3, CHUK, CA2, GNAI1, TBXT, ZAP70, TLR2, RPTOR, SOX4, DUSP10, ACVR1, NTN4, YY1, RAB24, GDNF, HDAC4, DUSP2, JUN, GPC3, MGMT, SAP30L, SYK, DOCK3, GPNMB, SULT1A1, TCF7, SGPL1, SRF, CAV1, CSF1R, PRMT5, MEN1, STAT5B, KDR, DNAJB11, IL6, HOXA10, HNRNPD, CDH2, SPRED1, RELA, FOXM1, FASLG, E2F1, PTHLH, IFNGR1, GRB2, ROCK1, AURKB, NRF1, TNF, ETS1, UBE2A, CNR1, BCL2, PTEN, TOB2, TSHZ3, PODXL, IRF1, VHL, CXCR2, KRAS, ABCB9, SLC2A4, IL17RB, UBR5, BCL2L11, FGF7, SOX9, DDR1, PBX1, TNFSF11, NEFL, MALT1, PDIA3, TP53, PLAUR, PURA, SPRED2, FOXO4, EDN1, CDC42, EPAS1, DNMT3B, PIK3C2A, CDK4, SNCA, FOXG1, MARF1, SOCS6, H2AX, SUZ12, IRAK1, PDCD10, RPL11, IGF1R, CTNNBIP1, RASSF1, PAX6, VEGFC, AIP, SLC6A4, CPT1A, CDKN1A, NR1H4, MTPN, ATG7, MRE11, CDK19, COPS8, SHANK2, IQGAP1, TAP1, RDX, BCL6, CBLB, PRKCH, ACKR3, RORA, NUMB, LAMC2, TBC1D14, AKT1, RPS6KA4, SETDB1, TLR3, PDGFA, NBN, ANXA2, REST, ZNF561, EGF, PTGER4, NARS1, NOTCH3, CD40, FADD, CBL, EGLN3, NF1, PPARGC1A, SNX6, HIPK1, ARID4B, RTN4, KDM3A, RAF1, IGF2BP3, MAP2K7, IL10, CRKL, TSPAN1, ITGB1, NR4A3, TGIF2, HSPA8, PTK2B, RAD50, NPTX1, TRAF2, COL5A1, FOXP1, ANG, HDAC1, ELF5, RAN, LGR4, SOCS1, BCL11A, ERBB4, TNFSF12, SH3GL2, TP53INP1, TCF3, ETS2, EPHA2, EFEMP2, MECP2, PCNA, S100B, SMC1A, ERBB2, CENPF, DMD, PRKCD, TP53BP2, PIM3, GRSF1, ZNF248, WEE1, PAX8, KIDINS220, PPARG, BMF, RAPGEF2, RHOA, CD8A, ALK, ID1, RET, TRIM32, ROBO1, STK11, BMPR1B, KDM2B, FGG, HOXC13, PTK2, PKD1, RB1, SIRT6, MITF, PAX3, EZH2, KIF1B, ENG, NKD1, MMP14, MTA1, ALOX5, LEF1, SKI, CTCF, TRAF3, MBD2, EPHA5, APP, LHCGR, MSI2, MAP4K4, FOXQ1, AGO4, ACTR2, LDHA, CERS2, FOXJ3, HNRNPU, HSPA4, PCGF2, CYLD, FUT4, FKBP1B, BMPR2, ATP4A, MCM2, CTNNB1, ASF1B, PTGS2, ACTG1, PXDN, COL3A1, SMO, JAZF1, NOS3, MAP3K12, GSK3B, FBN1, DERL1, RAB10, DGUOK, FBXO8, ZEB2, HIF1AN, IL13, HMGA2, SSX2IP, HOXA9, SLC6A3, SPHK1, PTPN11, FGFR2, GNAI2, PRDM1, PDGFRB, UBE2C, CASP3, NR1I2, TRAF6, CCR1, REL, EGFR, INHBB, SPIN1, RERE, COL4A1, IFNAR1, PROX1, BTG1, CCNA1, RUNX1, NOTCH1, MASTL, IDH1, TYMS, ANLN, CCL20, SETD2, TCF7L1, HNF4A, MAPK8, LDLR, VAV3, IKBKB, GADD45A, IRF7, RNF183, MED13, PIM1, MAD2L1, RAB14, HMGCR, SRC, MTUS1, ATG4D, MPL, TGFB2, PADI2, FZD7, ZIC3, SP1, UBE2I, DYRK1A, CALCR, IKBKE, DRD1

Column: mmc5.xlsx-TotalGO-Unnamed_145
Caption: Multimedia component 5
Genes (409): POU2F1, CUL2, JAK2, TRAK1, MTDH, SOX9, VMP1, SIRT2, TNF, ULBP2, CCNE1, NPAT, PALD1, TLR4, RASA1, SYNCRIP, SRC, KIT, CCNB1, MEF2C, MAP3K5, MEF2D, CASP8, TAF5L, RBL2, SDCBP, CBX4, POU4F2, CXCR4, TCF4, BCL10, PTPN14, DAPK2, IGF1R, SHC1, TTK, CASR, CDK16, FZD7, DNMT3A, DUSP10, PKIA, PLK1, ASZ1, RAP1B, COL5A2, SMARCA4, ITCH, AR, NFIA, CARD11, PATZ1, PRKCB, CRTC1, HIF1AN, MMP9, SOCS3, SAP30L, ICOSLG, RBFOX2, DLL1, STK11, POU5F1, ID1, TLE4, RAB18, IMPDH2, TGFBR2, MAPK9, PIKFYVE, COPS8, NR1H4, LEF1, HOXB3, FGFRL1, USP13, SMAD5, SRGAP2, RAB1B, POSTN, IRS2, GALNT7, TFRC, PRKDC, MXD1, TRAF6, UBE2I, PDGFRA, NOD2, CEMIP, CCNT2, ANG, RBBP4, HIPK3, TGFB2, KIF1B, APP, HMGB1, SNCA, PTEN, ZBTB4, VCAN, JAK1, RUNX1, LAMTOR5, SOD2, HDAC9, NOTCH2, GNAI2, PTGS2, BTG1, TNFSF11, BRPF3, SIRT6, CLOCK, CCN1, MAFB, EP300, ESR1, MMP14, EGF, MAPK3, MUC1, IFNGR1, HMGCR, REL, FOXP1, MYO1D, SMC1A, RICTOR, IGF2BP3, BASP1, NTRK2, BAX, ADAR, SSX2IP, GLI3, CACNB2, ESRRA, DKK1, CDKN2A, IFIT2, CBR4, NCOR1, MITF, CCN2, FGF2, CDH2, RET, FBN1, BNIP2, NET1, SNAI2, PITX1, MDM2, RAB14, HOXD8, SPRY2, EIF4A2, NR4A2, SOX2, KAT2B, MRE11, BMPR1A, MGST2, L1CAM, MAP3K7, NKX3-1, STAT1, KRAS, TBXT, PTK2, GCFC2, CDK1, HMGA2, STMN1, NCOA1, BBC3, TBK1, ACVR1, MAP4K4, PMEPA1, PHLPP1, CDC7, IL17RB, TP53INP1, AIP, STAT3, KDM2A, LIN28A, MYH2, GNAI1, TNFSF12, CEMIP2, JAZF1, GATA3, LDLR, MYB, RABEP1, GREM1, EPAS1, KLF15, CYBB, SMAD4, CCDC88A, ATXN1, HNF4A, RRAS2, FGFR3, LEFTY1, BMP7, MMP16, MEN1, HDAC6, MAGI2, PPARG, FOXF2, HMGB2, BCL2L11, IL6, CBLB, VEGFA, DOCK1, TSG101, FGFR2, ERBB4, RAC1, ZAP70, BCL6, CCNA2, KDM3A, CTNND1, CYP7B1, AKT3, DNMT3B, SOX6, DUSP2, GNA13, FZD6, RORC, PSAP, NKIRAS2, FOXG1, AHR, GSTP1, SYK, MAP2K7, EZH2, CDH1, LRP1, TNFSF10, HNRNPU, YWHAG, PPIB, CTCF, MTPN, IL12RB2, FOXM1, NOTCH3, PRKAA1, CARM1, PRKCZ, FOXO4, AURKB, IDH1, YES1, PAX6, RAB5A, SOX7, BMI1, GATA6, CREB1, PIK3CD, PKP4, CDKN1A, TIMP3, PDE4B, DNAJC27, CSF1, FOXQ1, COXFA4, SLC11A2, IL1B, SECISBP2, ACTR2, THRB, USP14, PTPRO, ESR2, FRZB, FOXC1, MAP3K1, SRSF1, MDM4, MECP2, PLXNC1, PTTG1, RAD21, ACTG1, IMPDH1, PDCD10, TIAM1, CISH, EMP3, WT1, E2F3, BAG1, ARID2, BCL2, NODAL, NSD3, PADI2, NTRK3, WNT7A, KREMEN2, PKD1, SNX19, BTK, PTPN2, CCNL1, TET2, MAP2K1, ATF4, ATR, FAF1, SRR, AKT2, ACSL4, BTG2, MCM8, DAXX, TNFSF13B, REST, EIF2S3, ACVR1B, HIF1A, HPGD, STAT5A, DAB2, TERF1, ADAM10, NR4A3, ZEB2, SIRPA, TP73, CPEB1, MAP3K9, IGF2, MAPK8, WNT1, PRDX3, ABL1, KDM6B, HOXA10, PDLIM7, HSPA1B, SIAH1, FMOD, BECN1, NF1, MXI1, BMP1, TTF1, COMMD1, PLAUR, NCAM1, SMAD3, ITGA6, FAS, RPS6KA4, MTA2, TRIM32, SLC22A7, FOXO3, ELF4, ARFIP1, PDGFA, CIT, SDC1, RDX, INHBB, TNFRSF11A, STAT5B, CAV1, NRF1, ABL2, DEFB1, ATM, FUT8, TRIM68, KCNH1, TPM1, NRAS, PIK3CB, SEMA4D, NBN, ARID1A, ERBIN, CD40, XRCC5, BMPR1B, KLF2, PROX1, IL10, YWHAZ, VHL, HDAC8, AKT1, PTPN1

Column: mmc5.xlsx-TotalGO-Unnamed_146
Caption: Multimedia component 5
Genes (397): GABARAPL1, PRKAR1A, SKP2, EP300, FZD5, TMED7, NFATC3, CEMIP2, IL6R, SKI, SYK, JUN, ADAM12, FBXW7, SETD2, MECP2, COMMD1, TAP1, OXTR, CDK2AP1, ADAR, CTNNB1, NOTCH1, HNF4A, ZEB1, FGFR2, PKN2, CCL5, SRGAP1, ERCC8, TRIM71, FOXC1, MAP3K10, SNCA, REST, MASTL, PATZ1, CLDN1, CAB39, RASGRP1, ZNFX1, PCNA, TXNIP, INPP5D, CNR1, PPARG, CREB5, PBX3, EPAS1, CACNB3, MYL9, POLE3, PPM1D, SLC33A1, CEBPB, EZH2, ATAD2, GFRA3, SIX2, SIRT6, STK11, SYT1, EED, SDC4, PRKCZ, SLC2A1, MTHFR, KLF4, POU4F2, GNAI3, JAZF1, NFAT5, CDKN1C, CXCR6, EGF, ETV1, TICAM1, TBXT, IL6, HOXA7, ERBB2, FGF2, ARL6IP5, CBL, UBE2C, NTRK3, NKIRAS2, HIF3A, PDCD4, SRR, SPAG9, FASN, HOXA10, JAK2, CD40, HPSE, DTL, PTCH1, TRADD, MITF, MAP2K3, IGF2BP3, HDAC4, KLB, TOB2, BRCA2, FASLG, FAS, NEO1, SRF, ELF5, ANXA2, PRKDC, RTN4, UCP2, RAD21, SHC1, SPRY2, ARNT, WNT4, MEF2C, HIPK1, PROX1, PIKFYVE, HMGB2, BMP7, NMI, LIN28A, HMGB1, ABL1, IL32, KDM3A, TRAF3, KDR, ADAM9, GDF5, ONECUT2, CDK2, APP, NOX4, MMP9, ABCC1, BMPR1B, DUSP2, BCL2, PRKG1, E2F1, CAMK2D, SLIT3, SOCS3, SAP30L, PIAS1, SDCBP, SLC34A2, EIF2S1, AMOT, PICALM, DAPK3, GRB2, PIK3CG, PRKAA1, PODXL, CDC42, TP53INP1, ARID3A, IFNB1, CDKN1A, PTEN, HTR3E, FGFRL1, JAK1, BTRC, POU5F1, RAX, PER1, TGFA, EPHA5, NEFL, BCL11A, RAC1, TRIM68, NOTCH2, DKK2, STAT6, ECM1, GREM1, NDST1, ABCA1, CTCF, FAF1, CREB1, ATG7, CTNND1, RHOB, TRIM24, PCGF2, CCDC88A, CDKN2A, SPP1, TIAM1, KSR1, HIF1AN, SSX2IP, CCR6, RET, IL10, HNRNPA1, KLF15, DERL1, MAF, SRGAP2, TAF5L, RUNX3, BCL2L11, KIDINS220, ANK2, TNFSF13B, DAB2, TRAF4, MYH2, CTBP1, TP63, STAT5B, VPS35L, NCOA1, ICOSLG, PIK3R3, DNMT1, FMR1, CDH2, MTA2, NFKBIB, KIT, PAX6, HPGD, MYC, TGFBR2, PIK3CA, NPC1, THBS1, VEGFA, TAF10, WNK1, NF1, AHR, DVL1, VAMP2, SLC2A4, IRS2, IL13, KAT2B, PDGFB, ANXA1, AKT3, ITGA5, TSPAN14, SNAP25, ZAP70, CARD10, MED13, MEN1, SRSF1, CYP19A1, GNAI1, RNASEL, CSF1, RAB5A, PKD1, PTGS2, YES1, RPL11, CDK1, MICA, WNT7A, PIK3CB, VHL, STC2, TLR3, PRDX3, SETDB1, ADAMTS6, RAPGEF2, JAK3, NOD2, YWHAZ, RBFOX2, RNF2, TET2, ITGB1, UBE2I, ETS1, WNT10A, KRAS, FGFR1, MYLK, PSMD9, MYADM, PAK2, ESR1, DNMT3A, MSC, ITGA6, PRKACB, MAP4K4, LDLR, BAX, NCSTN, APOE, CASP8, PTPN2, GATA3, RAN, EMSY, IQGAP1, INHBB, RAB5B, NODAL, WNT3A, FGG, ANG, TAF9B, DDR1, MYB, ARID4B, PTK2, TBC1D2, GLI3, ULK1, PRMT5, ACVR1, ATF3, SFRP4, SUZ12, NTF3, LGALS9, ILK, CDX2, AKT1, PRKCH, ARFIP1, AXIN2, PTK2B, CLTC, SLC6A3, SMAD7, S1PR1, TCF7L1, MYD88, YOD1, ATF6, IRAK1, TP73, HIF1A, BACH1, ATM, DMAC2L, FBN1, ALOX5, CCNL1, TCF3, NAIP, TICAM2, CPEB4, WT1, SEC24D, PDGFA, SFRP2, RBBP8, RBAK, CD44, PLAUR, EIF4A1, ERBB3, ALCAM, CSF1R, ITCH, TRIM8, CDK6, GATA6, MTA1, BIRC5, NTRK2, SIAH1, CHEK1, IL17A, CLOCK, DRD1, SPDEF, ESR2, FGF8, CD93, CD226, BMP2, COL4A1, IRS1, IL25, RAP2A

Column: mmc5.xlsx-TotalGO-Unnamed_147
Caption: Multimedia component 5
Genes (404): NRAS, EN2, MECP2, DHFR, SIRT7, MEF2C, PDGFA, IRF4, CXCL5, MYCBP, CXCL10, MAGI2, TBC1D2, CEMIP, HOXB3, PSME3, ANXA2, PIK3CB, SOD1, ITGB1, CCN1, LEF1, ADAR, NOX4, MBD2, BIRC5, BMP1, KLF4, FGFR3, ALDH5A1, HIF3A, S100B, NBN, HNRNPA1, GLI3, NR2E1, FUT8, TRAF3, PDLIM7, TAF10, CTNNBIP1, CYP7A1, TIAM1, CDKN1A, ACSL4, ELF4, DOCK7, CHD4, ABCA1, LIN28A, CTBP1, POLE3, EPAS1, AXL, PAX8, ATF6, ESR1, PIK3C2B, ABL1, TNFSF13B, KIF23, CTCF, CD68, CYLD, OXTR, BASP1, SIRT6, FASLG, TTK, BCAR1, TAP1, GPC3, RAN, SOCS1, BDNF, ARID1A, TAF9B, SMO, PRKCH, PRKAR1A, PRDM1, PLAU, SREBF1, SETD2, HOXA7, LRP6, GATA6, ESRRA, RAB10, RTN4, LIN7C, KLF15, RARB, BACH1, SUFU, RUNX2, PIK3CD, IRF1, PAK1, S1PR1, BNIP3, NR1H3, DYRK1A, ARFIP1, IL1B, TNF, ITIH5, ACTG1, PTPN11, MAP3K1, PDCD10, TBK1, EIF2S1, MICA, MAD2L1, YES1, KIDINS220, MMP24, SPHK1, KDR, XRCC2, HIPK3, MEF2A, WT1, WNT4, MECOM, GCFC2, PDGFRB, CD93, ICAM1, TAX1BP1, ID1, MYB, CAB39, DOCK1, PDGFB, MMP16, NEDD4L, NKD1, MEIS1, TRAF6, SMAD2, PAK4, SSRP1, LEFTY2, IGF1, ISCU, TRAF4, EGFR, SMAD4, POU5F1, TCL1A, ABL2, TSPAN1, CD40, CDK6, ACLY, MXD1, ANLN, HMGB2, RASSF2, CXCR4, SFRP2, IL6, CCNT2, EIF4G1, AGTR1, MTA2, NOTCH3, GALNT7, HDAC4, TEX261, RAD21, IGF2BP3, TP73, PPM1A, SERPINI1, JARID2, ERBB2, AQP4, UBE2N, BRCA2, SNCA, TRIM68, PBX1, PICALM, YWHAG, MAP4K4, ACTR2, PRKD1, IFITM5, NLRC5, IRS2, RPL11, FOXG1, PTCH1, TGFBR1, AR, GNAI2, STK11, NTRK3, PRDX1, PRKAA1, NR3C2, ATG4B, CARM1, DRD1, PITX1, TLR2, HNRNPD, NR4A2, HSPB2, CTHRC1, UBQLN1, ANK2, COL5A1, BCL11A, IL11, TNFAIP3, DAPK3, FOXO4, TERT, MAP3K12, SATB1, IGFBP3, CDC42, SKI, MTOR, TERF1, ERBB3, ENG, PIKFYVE, FZD6, WNT3A, YAP1, CREB1, KAT2B, TGFA, RECK, ITGA5, FURIN, DNMT3B, PIK3CA, TCF4, ANK3, PRKCB, HOXD8, CDK2, ARID2, PRPS1, NRP2, RAPGEF2, FHIT, TWIST1, TSPAN14, ACVR1, SOX2, ARNT, FSCN1, HDAC9, SOX6, NOTCH2, APC, HMGCR, VAMP2, FADD, TFAP2A, NARS1, FGF2, BMP7, RET, LGR4, MMP3, CCNF, PEA15, HK2, RBL2, LHCGR, APP, FOXO3, GCM1, TRADD, PRKCZ, ANXA1, TCF7, DOCK3, GREM1, JPH2, RB1, FGFR2, CXCL12, IER2, MYLK, RAC1, CBL, NODAL, RHOA, PDLIM5, VEGFA, CDK1, SMC1A, RXRA, RNF2, PSMD9, ACVR1C, VCAN, RFX6, IKBKE, CDX2, TP53, SERPINB9, TAB2, SAP30L, FZD7, PPARA, TACSTD2, PATZ1, MN1, PKIA, SMAD3, MEN1, ADAM10, CPT1A, FOXN3, ADCY9, FOXM1, PPIB, RAB27A, ITCH, CD24, FGG, NCAN, GATA3, DMAC2L, SAMHD1, NASP, ZIC3, GJA1, TBXT, CDC7, CCNE1, ACTB, NPC1, RUNX1, SH3PXD2A, PER1, ARL6IP5, TICAM2, IL10, IL6R, DYRK2, EIF4A1, HDAC6, PDCD4, NDST1, IFT38, ATR, SLC6A3, PTK2, CCN2, BMPR2, SLC16A1, CAV1, HIF1AN, JAZF1, BGLAP, TPM1, CCR1, CASR, OLR1, GNAI1, GSK3B, TRIM32, TOPORS, DAB2, TP53INP1, GSTP1, NR1H4, BRCA1, ILF3, TBC1D9, GRB2, DERL1, CEMIP2, IFNB1, CTNNB1, PKNOX1, FOXP1, ZFPM2, SPRED1, ATG4C, SETDB1, CLU, HNRNPU, HNF4A, MAPK3, RELA, ITGB3, BMP2, CPEB3, GPD1L, CHUK, PDGFRA, STAT5A

Column: mmc5.xlsx-TotalGO-Unnamed_148
Caption: Multimedia component 5
Genes (396): DNMT1, ERGIC3, AURKB, CPEB4, P4HB, TLR4, ATG4D, HDAC6, RAC1, CLTC, FOXO3, PROS1, BID, SELE, MTHFR, IFNGR1, FGFR1, DRD1, IRAK1, MSC, RTN4, MMP9, MAP3K9, ESR2, NR1H4, TCL1A, CROT, PIK3CB, RORA, HOXA1, FGB, PXDN, STK4, USP13, ITGA6, SDC1, SMAD4, SATB2, TAF10, FAF1, BGLAP, BMP1, SIRT2, CDKN2C, GDF5, CCL5, FADD, CCR1, IGFBP3, TP53INP1, NOTCH1, ARID3A, ATM, MYB, RARB, BCL10, E2F2, FXN, BCL2L10, GDNF, SLCO1B1, ADAMTS6, EGLN1, MAP2K1, BSG, JAK2, NPC1, CLOCK, NPAT, GCM1, TET3, RAB1B, CPEB3, ERBB2, PLK1, PIK3R1, CDK4, PDGFRB, PRKCB, CDK8, ROCK1, PLAUR, DDR1, MBD2, NARS1, DVL1, NR2E1, EGR2, SRF, SOCS6, CDK16, CXCL12, CCNT2, SET, CRIM1, CTBP1, TGFBR2, PPARGC1A, PATZ1, SLIT3, KSR1, CDKN2A, TWIST1, CCNE1, HNRNPD, ZBTB4, IFNAR1, MAP3K12, HMGB2, RHOA, AKT3, BMAL1, MRE11, EIF4A1, CAPRIN1, BNIP3L, GNAI2, PDCD4, BCL6, PER1, PKIA, BCL2, ACKR3, NOD2, CCNL1, TIMP3, PRKCZ, COPS5, CDK2, RERE, CCR6, HOXA10, MGMT, CDK6, S100A8, ACSL4, NKX3-1, GRM7, SPRED2, SLC33A1, TREM2, STK11, MCM2, ERBB3, MORC3, H2AX, ZFP42, RAPGEF2, ACTB, SP1, COL1A2, PIEZO1, SOX2, MBNL2, GLI3, METTL3, CEBPB, HOXD8, SMURF1, REST, HSPG2, INSIG1, NR4A3, PDGFB, NOTCH3, RABEP1, GJA1, HMGA1, AKT1, IL11, FOXO4, HTR2C, MECP2, CHEK1, CREB1, IKBKE, NTRK3, NR4A2, RECK, REL, PRMT5, JUNB, FOSL1, KCNH2, KCNH1, SH3PXD2A, JAK3, BMF, TGIF1, NF1, MMP1, DUSP10, FOXP3, FOXF2, EPAS1, LGALS9, DAB2, GNA13, ILK, FOXG1, TRIM71, PIK3CD, STAT5B, PTPN9, ADAM9, SNAI1, SPP1, FRZB, ATR, MEF2A, CAPNS1, PAX8, ERBIN, ECM1, TBK1, BMPR2, HUWE1, FGFR2, FGF2, SHC1, PTK2, HSPA1B, IL32, PTBP3, TAP1, ITGA5, RASA1, VEGFA, SNCA, SYK, MXD1, SGPP2, NR0B1, ESRRA, ADAMTS9, HRAS, RET, ITGB1, ADAM10, MSLN, LPL, IL18, G6PC1, TXNIP, IGF2BP3, SEMA4D, KCNN4, ADAR, YAP1, TNFRSF10B, BCL2L2, BNIP3, BTK, NRP2, PITX1, CCNB1, PBX2, SOCS2, SPAG9, MEF2C, BAX, IL1B, IRF5, RAF1, SOX9, CYP7A1, CYBB, STAT5A, DNMT3A, FZD6, ETS1, ITGA9, MYCN, PTEN, CLU, SLC6A3, SOCS3, FZD3, ARID4B, SRC, IMPA1, SRCIN1, TNF, ABCC2, COL5A2, TIAM1, EGFR, PEA15, RYR3, ECHS1, TLR2, BTRC, HMGB1, PPARA, PIK3CA, ANLN, CASR, CCNG1, PTPRO, TIMP2, PIK3C2A, NOS3, RICTOR, GSK3B, KIT, STAT3, PRKD1, EN2, WNT1, TBC1D14, MAOA, CBL, CCNA1, CCND3, EPHA2, MEF2D, CSF1R, SOX6, RXRA, CTNNB1, ACTR2, BMP7, SMAD3, RDX, TDG, MET, SOX7, DET1, SRGAP2, SLC1A2, VAMP2, ROBO1, MACC1, HDAC4, UBE2C, SOCS1, NR1I2, ATG7, TIA1, ID1, MAP2K3, NODAL, SETD2, EGF, CAV1, SRSF1, CCL7, EZH2, ASZ1, EDN1, FAS, CTCF, HPGD, SMAD7, ELMO2, MMP7, SUZ12, HNF4G, SLC16A1, TCF21, PDGFC, FGF7, POSTN, PDIA3, CCNT1, CCN2, APP, KAT2B, RB1, INPP5F, PDGFRA, E2F1, TNFSF13B, SUFU, GRB2, TF, MAP3K8, STAT6, TLR3, SMAD1, TP53, RAB24, WNT7A, PIK3R3, NCOA1, SDHD, KLB, BRCA2, MYC, PPARG, CEMIP, TGFBR1, CRKL, BMP6, ZNF217, ERBB4

Column: mmc5.xlsx-TotalGO-Unnamed_149
Caption: Multimedia component 5
Genes (394): HDAC4, STAT3, NR4A3, KLF4, METTL3, IGF1R, RHOB, SOCS3, FZD7, PDGFRA, ICAM1, ABCA1, HDGF, REL, SMAD1, HMGB2, MARF1, FOXC1, RHOA, MAPK3, WNT4, SNAI2, INPP5A, ATF4, MDM2, SOX4, BRPF3, KCMF1, POMC, SMAD4, PIAS1, AKT3, FGFR3, AKT2, SLC31A1, CLU, CBX4, CCR6, PIAS3, COL4A1, CAV1, TP53, ALCAM, CHD4, BMAL1, BMP6, POLR1H, TOPORS, NSD3, IKBKB, PRKD1, CADM1, FOXQ1, SPRED1, MEF2C, PAK1, PRDX3, OSTF1, AXIN2, TNFSF12, TLR3, HMGB1, SOD1, JUN, BTG2, TIA1, KDR, TYMS, SREBF1, FMR1, MCC, IL10, ZNF513, SYNCRIP, TRIM32, EGR2, AGTR1, FZD6, TLR7, MSH3, GDF5, HECW2, SMAD2, CACNA1C, MYH2, IRF9, SLC22A3, HMGA2, FOXF2, EPHA2, PCNA, ATM, GSK3B, RAB18, ARID4B, SAMHD1, TNF, PRKAR1A, PIM3, NCOR1, HIF1A, EP300, PDGFB, MAP3K1, GATA3, HOXC13, TIMP2, RHEB, RARB, RASGRP1, NR4A2, SYK, ELF5, GPC3, FLOT1, UBE2C, SKI, UBQLN1, HNRNPD, PRKAA1, TNFSF13B, VMP1, DHFR, HIF1AN, MXD1, PLXNB1, UBR5, EYA1, PADI2, RPS6KA4, AKT1, PROX1, ADAM9, CSNK1A1, POU5F1, RUNX1, SETD2, FGB, SMAD3, MAP2K1, AGO1, ABL1, LGR4, EDN1, CACNB3, RELA, ATAD2, MTA2, CSF1, NR1H4, CCND2, STAT1, TLR4, MYBL1, PKN2, BMPR1A, NCOA1, BTG1, ADAMTS9, VEGFC, SH3GL2, ZIC3, ARID1A, CDK16, ARL2, ITCH, CASR, FGFR2, ADAR, STAT6, COL4A2, FGF7, RBBP8, WNK1, IGF2BP1, HOXB3, CTNNB1, DNM1L, FOXO1, ANKH, FOXA1, RAD23B, TACC3, RAD50, SDCBP, PTTG1, CPEB3, HOXA10, PRKCD, STK40, IQGAP1, PAK4, KDM3A, WT1, WNT1, HIPK1, IGF2, FBXW7, ACVR1, KAT2B, SRF, RET, SMC1A, ANG, ILK, NTRK2, S100A9, THRB, APOE, GPS1, CAPN6, APP, EED, ATG5, CCDC88A, MGMT, FOXN3, TP63, MAFB, CYBB, PIEZO1, PHC2, ITPR1, LOXL2, ALPK2, MYCN, TRIM8, TBXT, E2F1, CREB1, RXRA, IL6, TGFB2, DERL1, ERN1, PAX6, PTPN11, FASN, PURA, NEDD4L, AMOT, CCNB1, CTCF, JAK2, BMP7, KLF13, ECM1, PKNOX1, SECISBP2, SETDB1, FOS, YBX1, CHD9, CXCR4, ERBB4, TIMP3, RAB10, ESRRA, SNAI3, FAS, NF1, BMP2, ANLN, JAZF1, INHBB, HPGD, MET, ACTB, PAK2, MITF, TRADD, TCF7, JARID2, RAB11FIP2, ERBB2, FOXG1, SMARCC1, CDK1, VHL, PRKCE, VAV3, RAB5A, TIAM1, RAB12, DUSP2, THBS1, FGF2, OTUD7B, NR1H3, CEMIP, TFEB, NEFL, TJP1, AURKB, RICTOR, S100B, IFT38, PTPRD, SRSF1, PTK2, CRIM1, SLC11A2, ATG7, FBN1, PATZ1, CHUK, TERF1, PCK1, RAC1, ARPC5, DPYSL2, IL6R, WNT7A, CDK2, MYB, DNMT3B, MEN1, CD274, GPM6B, MTOR, MEOX2, PRDX1, ZFPM2, BCL11A, LIN28B, ATP5F1B, COL3A1, PEA15, RAD51, SLC2A1, CCL5, E2F6, CBLB, DAB2, CBL, NABP1, PDGFA, CEBPB, FASTK, HMGCR, BMPR2, EMP3, PLAUR, STAT5B, ERBB3, APC, HDAC8, ITGB3, ARHGEF19, MAP2K3, PTK2B, JAK1, APAF1, RB1, NCAM1, STC2, SSRP1, MEF2A, ITGA5, SDC1, SRC, CDKN2A, HNF4A, GSTP1, DDR1, JAK3, TAB3, STAT5A, EIF3J, ROBO1, BBC3, STIM1, DVL1, BASP1, CXCL12, PTCH1, SLC7A5, JUND, LEF1, NOD2, GLUL, HNRNPK, ARHGEF2, SOX6, IRF4, BID, TGFBR1, SNX19, KLB, TNFAIP3, BCL6, CCNF, CCR1, RAB23
